Paper: PMC5355291
Source: Rummagene, which extracts columns of genes from supplementary tables. Genes are given as human symbols even where the study used another organism, and not in the table's order.

Column: oncotarget-08-11621.nxml--Item
Caption: 5.0 according to the gene sequence of mouse to produce an amplification product (Table **6**)  Primers used in this studyβ-ActinIL-1βIL-10IL-17TNF-αCCR2CCR5CCR6CCR7CCR8
Genes (5): CCR2 CCR5 CCR6 CCR7 CCR8

Column: oncotarget-08-11621.nxml--Genes
Caption: 5.0 according to the gene sequence of mouse to produce an amplification product (Table **6**)  Primers used in this studyβ-ActinIL-1βIL-10IL-17TNF-αCCR2CCR5CCR6CCR7CCR8
Genes (7): CCR2 CCR5 CCR6 CCR7 CCR8 IL10 IL17A
